Source: Rummagene, which extracts columns of genes from supplementary tables. Genes are given as human symbols even where the study used another organism, and not in the table's order.

Genes (7): EXOSC8, MRPL28, EXOSC10, EXOSC9, EXOSC6, EXOSC1, EXOSC2
Column: ejtm-30-4-9353.nxml--Patient
Caption: The main clinical characteristics of patients are described in **Table 1**  Characteristics of study samplep1p2p3p4p5p6p7p8p9p10p11p12p13p14p15

Paper: PMC7844405
